Source: Rummagene, which extracts columns of genes from supplementary tables. Genes are given as human symbols even where the study used another organism, and not in the table's order.

Genes (1444): AARS1, ABCC2, ABCC5, ABCF1, ABHD16A, ABHD5, ABI1, ABTB3, ACAA1, ACAD9, ACAP2, ACOT2, ACOX1, ACSL1, ACSL4, ACSS1, ACSS3, ACTL6A, ACTN1, ACTR5, ADAM8, ADGRE2, ADGRE3, ADGRG3, ADM, AFF2, AFG3L2, AGO4, AGTPBP1, AGTRAP, AIFM1, AIRIM, AKAP10, AKAP8, AKIRIN2, ALDH16A1, ALDH1A2, ALDH6A1, ALG8, ALOX5, ALOX5AP, ALPK1, ALPL, ALYREF, AMD1, AMN1, ANAPC1, ANKRD13A, ANKRD13D, ANKUB1, ANO10, ANPEP, ANXA1, ANXA11, ANXA3, AOC2, AP3M2, AP3S1, AP5B1, APAF1, APBB1IP, APC, APEX1, APH1B, APMAP, AQP9, AREL1, ARFIP1, ARG1, ARHGAP15, ARHGAP26, ARHGAP27, ARHGAP9, ARHGEF11, ARHGEF40, ARL11, ARL4C, ARL6IP6, ARL8A, ARLN, ARMC8, ARPC2, ARPC3, ARPC5, ARRB2, ARSG, ASAH1, ASAP1, ASPH, ATAD3A, ATF6, ATG16L2, ATIC, ATP11A, ATP11B, ATP1A1, ATP5F1E, ATP5MJ, ATP6V0A1, ATP6V0A2, ATP6V0B, ATP6V0E1, ATP6V1C1, ATP8B2, ATP8B4, AVL9, B2M, B3GNT5, B3GNT8, B4GALNT2, B4GALT5, B9D2, BAG5, BAHD1, BAIAP2, BASP1, BAZ2B, BCL11B, BCL2A1, BCL3, BCL6, BEST1, BICD2, BID, BIN1, BIN3, BKGD, BLMH, BLOC1S1, BLOC1S5, BLTP3B, BMAL1, BMS1, BNIP2, BRD9, BRI3, BST1, BTBD10, BTK, BTN2A1, BTNL8, BUB3, C16orf54, C19orf38, C1QBP, C1RL, C3orf62, C5AR1, C5AR2, C9orf72, CAAP1, CACUL1, CALM2, CALML4, CAMK2G, CAMKK2, CAMP, CANT1, CAP1, CAPN3, CAPZA1, CAPZA2, CARD6, CARD8, CASP4, CASP6, CASP8, CATIP, CBL, CBS, CCDC102A, CCDC126, CCDC127, CCDC136, CCDC137, CCDC28B, CCDC71L, CCDC86, CCDC88C, CCHCR1, CCNDBP1, CCNJL, CCPG1, CCR1, CD247, CD28, CD300LF, CD302, CD3G, CD46, CD5, CD53, CD55, CD58, CD59, CD6, CD63, CD8B, CD96, CDA, CDC23, CDC25B, CDC42, CDC42EP3, CDC42SE1, CDCA7L, CDK14, CDK5R1, CDK5RAP1, CDKL5, CDKN2D, CEACAM3, CEACAM4, CEBPB, CEBPD, CENPB, CEP250, CEP41, CFAP298, CFAP92, CFLAR, CFP, CHAF1A, CHAMP1, CHD3, CHD6, CHI3L1, CHIC2, CHKA, CHMP1B, CHMP3, CHST11, CHST15, CHSY1, CIAPIN1, CKAP4, CKLF, CKLF-CMTM1, CLEC4A, CLEC4D, CLEC4E, CLEC7A, CLIC1, CLK4, CLMN, CLRN1, CLUH, CMTM2, CMTM4, CMTM6, CNBP, CNEP1R1, CNIH4, CNTNAP3, CNTNAP3B, CNTNAP3C, COG7, COP1, COQ2, COQ8A, COX10, CPEB2, CPEB4, CPPED1, CPQ, CR1, CRACDL, CREB5, CRK, CROCC, CSF2RA, CSF2RB, CSF3R, CSNK1A1L, CSRNP1, CST7, CSTF2T, CTBP1, CTBP2, CTBS, CTCF, CTLA4, CTPS1, CTSS, CUL1, CXCL16, CXCR1, CXCR2, CXCR4, CYB5R4, CYP20A1, CYP26C1, CYP4F3, CYREN, CYRIA, CYRIB, CYSTM1, CYTH4, CYTIP, DAD1, DAPK2, DAPP1, DAZAP1, DAZAP2, DBR1, DCAF1, DDAH2, DDIAS, DDRGK1, DDX18, DDX19A, DDX19B, DDX24, DDX27, DDX42, DDX47, DDX50, DDX54, DDX59, DEDD2, DEF8, DEGS1, DENND10, DENND3, DENND5A, DEPDC5, DFFA, DGAT2, DGCR2, DHRS12, DHRS13, DHRS7, DHRSX, DHX30, DHX33, DHX34, DHX37, DIS3L, DKC1, DNAAF11, DNAH17, DNAJA3, DNAJC11, DNAJC25-GNG10, DNAJC9, DNASE1L1, DNMT1, DNPEP, DOCK5, DOCK7, DOHH, DOK3, DPH3, DRC12, DRG1, DUSP1, DUSP18, DYNLL2, DYSF, E2F6, EARS2, EBNA1BP2, ECD, ECE1, ECHS1, ECI1, ECI2, EFHD2, EGLN1, EHMT2, EIF2B1, EIF2B5, EIF3B, EIF3C, EIF4E3, EIF5B, ELAC2, ELF2, ELL, ELOVL5, ELP3, ELP5, EMB, ENOX2, ENTPD1, ERCC3, ERGIC1, ERV3-1, ESYT1, ETS1, ETS2, ETV6, EVI2B, EXOC2, EXOC6, EXOG, EXOSC10, EXOSC7, EXTL3, F11R, FAHD2B, FAM120C, FAM177A1, FAM20A, FAM20B, FAM50B, FAM53C, FAM8A1, FAR1, FAR2, FBXL3, FBXL5, FBXO21, FBXO34, FCAR, FCER1G, FCGR2A, FCGR3A, FCGR3B, FCHO2, FEM1C, FFAR2, FGD3, FGD4, FGGY, FGR, FHIP1B, FHIP2A, FKBP15, FLOT1, FLOT2, FNDC3B, FNIP1, FOS, FOSL2, FOXK1, FPR1, FPR2, FRAT1, FRAT2, FRY, FTH1, FTSJ3, FUT7, FXN, GAB2, GABARAPL1, GABRR2, GADD45GIP1, GALNT4, GALNT6, GAR1, GART, GATA3, GCA, GCDH, GCN1, GFM1, GGCT, GIMAP1-GIMAP5, GIT2, GK, GK3, GLIPR1, GLIPR2, GLMP, GLOD4, GLRX, GLT1D1, GMEB1, GMFB, GMFG, GMIP, GMPR2, GNA13, GNAI3, GNAQ, GNB2, GNG10, GNG5, GNL1, GOLGA3, GOLM2, GOT2, GPAT3, GPATCH1, GPR108, GPR132, GPR141, GPR160, GPR27, GPS1, GRAMD1A, GRAMD2B, GSN, GSPT2, GSTO1, GSTO2, GTF3C4, GTPBP4, GYG1, H1-10, H1-3, H2AC6, H3-3A, H3-3B, H3C11, HACD4, HAL, HAPSTR1, HARS1, HAUS4, HBB, HBP1, HCAR2, HCFC1, HCK, HDGFL3, HEBP2, HECW2, HHEX, HIF1A, HIP1, HIPK3, HK3, HLA-C, HLX, HMG20A, HMGXB3, HMOX2, HNRNPA0, HNRNPAB, HNRNPF, HNRNPR, HNRNPUL2, HOMER3, HRH2, HS1BP3, HSBP1, HSD17B11, HSDL2, HSF2, HSPA1A, HSPA6, HTATIP2, HYCC2, ICAM3, ICE1, IDH3B, IDI1, IDS, IFFO2, IFITM2, IFNAR1, IFNGR1, IFNGR2, IFRD1, IFT38, IFT56, IGF1R, IGSF6, IKBKE, IKZF3, IL10RB, IL13RA1, IL16, IL17RA, IL18RAP, IL1B, IL1R1, IL1RAP, IL1RN, IL21R, IL32, IL6R, IMMT, IMP3, IMP4, IMPDH1, INCENP, INKA2, INPP5A, INTS14, INTS3, INTS6, IPMK, IPO4, IPO9, IQSEC1, IRAG1, IRAG2, IRAK3, IRAK4, IRF2BP1, ITGAM, ITGAX, ITK, ITM2B, ITPRID2, ITPRIP, IVD, JAML, JKAMP, JMJD1C, JMY, JPT1, JPT2, JTB, JUNB, KAT14, KATNBL1, KAZN, KBTBD2, KBTBD7, KCMF1, KCNB1, KCNE3, KCNJ15, KCNJ2, KDM2B, KDM6B, KHSRP, KIAA0040, KIAA0232, KIAA0319L, KIAA0513, KIAA0825, KIF13A, KIF22, KIF3A, KIF5C, KLF6, KLF7, KLHL2, KLHL20, KLHL21, KNOP1, KREMEN1, KRI1, L3MBTL2, LAMP2, LAMTOR1, LAMTOR3, LAMTOR4, LAS1L, LAT2, LBH, LCK, LDHB, LEPROT, LETM1, LGSN, LILRA2, LILRA5, LILRA6, LILRB2, LILRB3, LIMK2, LIN7A, LIPN, LITAF, LMBRD1, LMNB2, LMTK1, LONP1, LPAR2, LPCAT2, LPGAT1, LPIN1, LRG1, LRP10, LRRC25, LRRC4, LRRC45, LRRC47, LRRC57, LRRC70, LRRC8C, LRRFIP2, LRRK2, LRRN1, LSG1, LSM11, LSP1, LST1, LTB4R, LUC7L2, LUZP1, LYN, LYRM1, MACROH2A1, MADD, MAK, MAK16, MANSC1, MAP2K4, MAP2K6, MAP3K2, MAP3K3, MAP3K5, MAP4K4, MAPK1, MAPK14, MARCHF5, MARCHF7, MBD3, MBIP, MBOAT1, MBOAT2, MBOAT7, MBP, MCCC2, MCEMP1, MCL1, MCM3, MCM3AP, MCM6, MCTP1, MCTP2, MCU, MDC1, MED24, MEFV, MEGF9, MESD, METTL13, METTL16, METTL9, MGAM, MIER1, MIF, MIMS1, MINDY1, MKNK1, MMAA, MMADHC, MME, MMP25, MNDA, MOAP1, MORC2, MORC4, MOSPD2, MPHOSPH10, MPP7, MPPE1, MPZL1, MPZL3, MRPL39, MRPL9, MRPS16, MRPS27, MRPS34, MS4A6A, MSH2, MSL1, MSL3, MSRA, MSRB1, MSRB2, MTA2, MTHFD1, MTHFS, MTMR10, MTMR3, MTMR6, MTOR, MTPAP, MTR, MTX1, MVD, MXD1, MXD3, MYCBP, MYL12A, MYL12B, MYL6, MYLK3, MYO1F, NAA35, NABP1, NADK, NAMPT, NARS2, NAT10, NATD1, NAXD, NBEAL2, NCALD, NCAPD3, NCBP2, NCF2, NCF4, NCOA1, NDEL1, NDUFB3, NDUFS6, NDUFV3, NEK6, NEK7, NELFB, NET1, NF2, NFAM1, NFATC2IP, NFE2, NFE2L2, NFIL3, NFKBIA, NFKBIZ, NHP2, NHSL2, NIBAN1, NINJ1, NIPAL3, NLRC3, NLRP12, NME8, NMT2, NOC2L, NOCT, NOG, NOL10, NOL11, NOL9, NOLC1, NOM1, NOP10, NOP14, NOP2, NOP53, NOP56, NPL, NPTN, NQO2, NR2C2AP, NR3C1, NRBF2, NSFL1C, NSUN2, NT5C2, NTNG2, NUCLEOLIN, NUMB, NUP155, NUP160, NUP188, NUP214, NUP43, NUP58, NUP62, NXT2, OAZ2, OCIAD2, ODF2, OGFOD1, OGFRL1, ORAI2, OSBPL2, OSBPL3, OSBPL8, OSBPL9, OSCAR, OSER1, OSGIN1, OSGIN2, OSM, OSTF1, OSTM1, P2RX1, P2RY13, P4HA2, PACSIN2, PADI2, PADI4, PAK1, PAPLN, PAQR8, PARP1, PARP8, PARVG, PAXIP1, PBX2, PCMT1, PCNT, PCNX1, PCTP, PDCD11, PDCD2L, PDCD7, PDCL3, PDE12, PDE6B, PDF, PDK3, PDLIM7, PEBP1, PELI1, PELI2, PES1, PEX26, PFKFB3, PFKFB4, PFKL, PFKP, PGS1, PHC2, PHF12, PHF21A, PHKA2, PHRF1, PHTF1, PIAS1, PICALM, PIGB, PIK3R5, PIM3, PIP4K2B, PIP4P2, PITPNB, PJA1, PJA2, PKNOX1, PLAUR, PLB1, PLCG1, PLCG2, PLEKHF1, PLEKHG3, PLEKHG6, PLEKHO2, PLIN3, PLIN4, PLIN5, PLP2, PLPP1, PLPPR2, PLXDC2, PLXNC1, POFUT4, POGLUT3, POLD1, POLE, POLH, POLR1A, POLR1B, POLR1E, POLR3A, POLR3D, POLRMT, PPAN, PPAT, PPIH, PPM1F, PPM1G, PPP1R12B, PPP1R15A, PPP1R16B, PPP1R3B, PPP1R3D, PPP2R3C, PPP2R5A, PPP4R1, PPP5C, PRDM5, PRELID1, PREX1, PRKCD, PRKCH, PRKCQ, PRMT6, PRMT7, PROK2, PRPF19, PRPF31, PRPF6, PRPS1, PSENEN, PSMC5, PSMD3, PSTPIP1, PTAFR, PTBP1, PTBP3, PTEN, PTGS2, PTP4A1, PTPRE, PTTG1IP, PUS1, PWP1, PXK, PXN, PYGL, PYGM, QKI, QPCT, QTGAL, QTMAN, RAB10, RAB11FIP1, RAB27A, RAB31, RAB32, RAB33B, RAB3D, RAB5IF, RAB8B, RAD51D, RAF1, RALB, RALGAPA2, RANGRF, RAP2C, RARA, RASA3, RASGRP4, RASSF2, RBBP4, RBBP7, RBM23, RBM28, RBM47, RBMS1, RBP7, RBPJ, RC3H1, RCBTB2, RCC2, RCOR1, REL, RELL1, REPS2, REXO4, RFX2, RFXANK, RGL2, RGL4, RGS14, RGS18, RGS19, RGS2, RHNO1, RHOG, RHOT1, RIN3, RIOK1, RIPOR2, RIT1, RMDN3, RNASEH1, RNF111, RNF115, RNF126, RNF13, RNF130, RNF135, RNF141, RNF144B, RNF146, RNF149, RNF169, RNF19B, RNF24, RNFT1, RNMT, ROPN1L, RP2, RPA1, RPF2, RPP30, RPP38, RPS16, RPS6KA1, RRAGD, RRM2B, RRN3, RRP12, RRP1B, RRP36, RRP9, RRS1, RSL1D1, RTF2, RTN3, RUBCNL, RUVBL1, RUVBL2, RXRA, S100A11, S100A12, S100A4, S100A6, S100A8, S100A9, S100P, SAE1, SAMD8, SAMM50, SAMSN1, SAMTOR, SBF2, SBNO2, SCN9A, SDAD1, SDCBP, SDF2, SDHA, SDHAF3, SEC14L1, SEC22B, SEC23IP, SEH1L, SELENOK, SELENOT, SELL, SELPLG, SEMA4A, SEPHS1, SEPTIN1, SERBP1, SERP1, SERPINA1, SERPINB1, SF3A3, SFI1, SFT2D1, SFXN1, SFXN5, SH3BP2, SH3BP5L, SH3GLB1, SHOC2, SHQ1, SIGLEC9, SINHCAF, SIPA1L2, SIRPA, SIRPB1, SIRPB2, SIT1, SKAP2, SLA, SLC11A1, SLC12A6, SLC12A9, SLC15A3, SLC15A4, SLC16A3, SLC16A5, SLC19A1, SLC22A15, SLC22A4, SLC24A4, SLC25A44, SLC26A8, SLC2A3, SLC35A5, SLC36A1, SLC37A3, SLC40A1, SLC45A4, SLC49A4, SLC6A6, SLC71A1, SLC7A1, SLC8A1, SLC9A8, SLC9D1, SLCO3A1, SLCO4C1, SLPI, SMARCA4, SMC1A, SNAP23, SNRNP200, SNRPA1, SNU13, SNX10, SNX11, SNX13, SNX27, SOCS3, SORL1, SOS2, SP1, SP3, SP4, SPI1, SPIDR, SPN, SPOCK2, SPOPL, SPOUT1, SPTBN1, SQOR, SRGN, SRPK1, SRRT, SSBP4, SSH2, SSRP1, ST3GAL2, ST3GAL4, ST6GALNAC2, ST7L, ST8SIA4, STAM2, STARD3NL, STARD5, STAT5B, STAU2, STEAP4, STK17B, STK3, STK38L, STX10, STX11, STX3, STX7, STXBP2, STXBP3, STXBP5, SULT1B1, SUPT4H1, SUPT5H, SUPV3L1, SURF2, SURF6, SUSD6, SUV39H1, SVIL, SYNRG, TAB2, TACO1, TAF15, TAF1C, TAF3, TAF5L, TAGLN2, TALDO1, TANGO6, TAS2R40, TATDN2, TBC1D1, TBC1D14, TBP, TCAIM, TCIRG1, TCN1, TCOF1, TDP1, TECPR2, TENT4A, TERF1, TESPA1, TET2, TFE3, TFEB, TGFA, TGFBR1, TGFBR2, TGM3, TGS1, THEMIS, THEMIS2, THOC5, THOP1, THUMPD1, TIMELESS, TK2, TKT, TLE3, TLE4, TLR1, TLR2, TLR4, TLR5, TLR6, TLR8, TM6SF1, TMBIM1, TMBIM4, TMCC1, TMCC3, TMEM120A, TMEM154, TMEM165, TMEM167B, TMEM170B, TMEM234, TMEM260, TMEM43, TMEM59, TMEM65, TMEM71, TMEM91, TMLHE, TMX4, TNFAIP6, TNFRSF10A, TNFRSF10C, TNFRSF1A, TNFSF13B, TNFSF14, TNIK, TOM1, TOMM40, TOR1AIP1, TP53I11, TP53INP1, TPD52L2, TRAP1, TRAPPC14, TREM1, TREML2, TRIB1, TRIM25, TRIM32, TRIM35, TRIM39, TRIM44, TRIQK, TRMT2A, TSC22D3, TSEN34, TSFM, TSLIG3A, TSN, TSPAN2, TSPO, TSR1, TSR2, TSTD2, TTC27, TUBA1A, TUFM, TWNK, TXLNA, TXN, TYROBP, U2AF2, UBA3, UBAP1, UBE2D1, UBE2D3, UBE2R2, UBE2W, UBE3C, UBL3, UBN1, UBP1, UBR7, UBXN2B, UCKL1, UIMC1, UMPS, UNC119, UNC5A, UNG, UPP1, UPRT, URB1, URB2, URGCP, USB1, USP20, USP3, USP32, USP4, USP5, USP6, UTP14A, UTP15, UXS1, VAMP3, VAPA, VARS1, VASP, VAV3, VMP1, VNN2, VSIR, WDCP, WDFY2, WDFY3, WDR3, WDR43, WDR46, WDR82, WSB1, WWC3, XKR8, XPO5, XPO6, XRCC6, YARS1, YIPF1, YPEL5, ZAP70, ZBED11, ZBTB34, ZC3H4, ZCCHC3, ZDHHC17, ZDHHC18, ZFAND6, ZFP36, ZFP64, ZFYVE16, ZMYM3, ZNF134, ZNF225, ZNF230, ZNF234, ZNF263, ZNF281, ZNF3, ZNF304, ZNF343, ZNF37A, ZNF396, ZNF426, ZNF428, ZNF438, ZNF45, ZNF467, ZNF48, ZNF487, ZNF516, ZNF551, ZNF557, ZNF585B, ZNF586, ZNF598, ZNF664, ZNF689, ZNF749, ZNF766, ZNHIT6, ZPR1, ZSCAN29, ZSWIM6, ZYX
Column: 41390_2020_1347_MOESM2_ESM.txt--ensembl_id
Caption: Differential gene expression analysis had identified **1**  Supplementary Table S1

Genes (1439): AARS1, ABCC2, ABCC5, ABCF1, ABHD16A, ABHD5, ABI1, ABTB3, ACAA1, ACAD9, ACAP2, ACOT2, ACOX1, ACSL1, ACSL4, ACSS1, ACSS3, ACTL6A, ACTN1, ACTR5, ADAM8, ADGRE2, ADGRE3, ADGRG3, ADM, AFF2, AFG3L2, AGO4, AGTPBP1, AGTRAP, AIFM1, AIRIM, AKAP10, AKAP8, AKIRIN2, ALDH16A1, ALDH1A2, ALDH6A1, ALG8, ALOX5, ALOX5AP, ALPK1, ALPL, ALYREF, AMD1, AMN1, ANAPC1, ANKRD13A, ANKRD13D, ANKUB1, ANO10, ANPEP, ANXA1, ANXA11, ANXA3, AOC2, AP3M2, AP3S1, AP5B1, APAF1, APBB1IP, APC, APEX1, APH1B, APMAP, AQP9, AREL1, ARFIP1, ARG1, ARHGAP15, ARHGAP26, ARHGAP27, ARHGAP9, ARHGEF11, ARHGEF40, ARL11, ARL4C, ARL6IP6, ARL8A, ARLN, ARMC8, ARPC2, ARPC3, ARPC5, ARRB2, ARSG, ASAH1, ASAP1, ASPH, ATAD3A, ATF6, ATG16L2, ATIC, ATP11A, ATP11B, ATP1A1, ATP5F1E, ATP5MJ, ATP6V0A1, ATP6V0A2, ATP6V0B, ATP6V0E1, ATP6V1C1, ATP8B2, ATP8B4, AVL9, B2M, B3GNT5, B3GNT8, B4GALNT2, B4GALT5, B9D2, BAG5, BAHD1, BAIAP2, BASP1, BAZ2B, BCL11B, BCL2A1, BCL3, BCL6, BEST1, BICD2, BID, BIN1, BIN3, BKGD, BLMH, BLOC1S1, BLOC1S5, BLTP3B, BMAL1, BMS1, BNIP2, BRD9, BRI3, BST1, BTBD10, BTK, BTN2A1, BTNL8, BUB3, C16orf54, C19orf38, C1QBP, C1RL, C3orf62, C5AR1, C5AR2, C9orf72, CAAP1, CACUL1, CALM2, CALML4, CAMK2G, CAMKK2, CAMP, CANT1, CAP1, CAPN3, CAPZA1, CAPZA2, CARD6, CARD8, CASP4, CASP6, CASP8, CATIP, CBL, CBS, CCDC102A, CCDC126, CCDC127, CCDC136, CCDC137, CCDC28B, CCDC71L, CCDC86, CCDC88C, CCHCR1, CCNDBP1, CCNJL, CCPG1, CCR1, CD247, CD28, CD300LF, CD302, CD3G, CD46, CD5, CD53, CD55, CD58, CD59, CD6, CD63, CD8B, CD96, CDA, CDC23, CDC25B, CDC42, CDC42EP3, CDC42SE1, CDCA7L, CDK14, CDK5R1, CDK5RAP1, CDKL5, CDKN2D, CEACAM3, CEACAM4, CEBPB, CEBPD, CENPB, CEP250, CEP41, CFAP298, CFAP92, CFLAR, CFP, CHAF1A, CHAMP1, CHD3, CHD6, CHI3L1, CHIC2, CHKA, CHMP1B, CHMP3, CHST11, CHST15, CHSY1, CIAPIN1, CKAP4, CKLF, CKLF-CMTM1, CLEC4A, CLEC4D, CLEC4E, CLEC7A, CLIC1, CLK4, CLMN, CLRN1, CLUH, CMTM2, CMTM4, CMTM6, CNBP, CNEP1R1, CNIH4, CNTNAP3, CNTNAP3B, COG7, COP1, COQ2, COQ8A, COX10, CPEB2, CPEB4, CPPED1, CPQ, CR1, CRACDL, CREB5, CRK, CROCC, CSF2RA, CSF2RB, CSF3R, CSNK1A1L, CSRNP1, CST7, CSTF2T, CTBP1, CTBP2, CTBS, CTCF, CTLA4, CTPS1, CTSS, CUL1, CXCL16, CXCR1, CXCR2, CXCR4, CYB5R4, CYP20A1, CYP26C1, CYP4F3, CYREN, CYRIA, CYRIB, CYSTM1, CYTH4, CYTIP, DAD1, DAPK2, DAPP1, DAZAP1, DAZAP2, DBR1, DCAF1, DDAH2, DDIAS, DDRGK1, DDX18, DDX19A, DDX19B, DDX24, DDX27, DDX42, DDX47, DDX50, DDX54, DDX59, DEDD2, DEF8, DEGS1, DENND10, DENND3, DENND5A, DEPDC5, DFFA, DGAT2, DGCR2, DHRS12, DHRS13, DHRS7, DHRSX, DHX30, DHX33, DHX34, DHX37, DIS3L, DKC1, DNAAF11, DNAH17, DNAJA3, DNAJC11, DNAJC25-GNG10, DNAJC9, DNASE1L1, DNMT1, DNPEP, DOCK5, DOCK7, DOHH, DOK3, DPH3, DRC12, DRG1, DUSP1, DUSP18, DYNLL2, DYSF, E2F6, EARS2, EBNA1BP2, ECD, ECE1, ECHS1, ECI1, ECI2, EFHD2, EGLN1, EHMT2, EIF2B1, EIF2B5, EIF3B, EIF3C, EIF4E3, EIF5B, ELAC2, ELF2, ELL, ELOVL5, ELP3, ELP5, EMB, ENOX2, ENTPD1, ERCC3, ERGIC1, ERV3-1, ESYT1, ETS1, ETS2, ETV6, EVI2B, EXOC2, EXOC6, EXOG, EXOSC10, EXOSC7, EXTL3, F11R, FAHD2B, FAM120C, FAM177A1, FAM20A, FAM20B, FAM50B, FAM53C, FAM8A1, FAR1, FAR2, FBXL3, FBXL5, FBXO21, FBXO34, FCAR, FCER1G, FCGR2A, FCGR3A, FCGR3B, FCHO2, FEM1C, FFAR2, FGD3, FGD4, FGGY, FGR, FHIP1B, FHIP2A, FKBP15, FLOT1, FLOT2, FNDC3B, FNIP1, FOS, FOSL2, FOXK1, FPR1, FPR2, FRAT1, FRAT2, FRY, FTH1, FTSJ3, FUT7, FXN, GAB2, GABARAPL1, GABRR2, GADD45GIP1, GALNT4, GALNT6, GAR1, GART, GATA3, GCA, GCDH, GCN1, GFM1, GGCT, GIMAP1-GIMAP5, GIT2, GK, GK3, GLIPR1, GLIPR2, GLMP, GLOD4, GLRX, GLT1D1, GMEB1, GMFB, GMFG, GMIP, GMPR2, GNA13, GNAI3, GNAQ, GNB2, GNG10, GNG5, GNL1, GOLGA3, GOLM2, GOT2, GPAT3, GPATCH1, GPR108, GPR132, GPR141, GPR160, GPR27, GPS1, GRAMD1A, GRAMD2B, GSN, GSPT2, GSTO1, GSTO2, GTF3C4, GTPBP4, GYG1, H1-10, H1-3, H2AC6, H3-3A, H3-3B, H3C11, HACD4, HAL, HAPSTR1, HARS1, HAUS4, HBB, HBP1, HCAR2, HCFC1, HCK, HEBP2, HECW2, HHEX, HIF1A, HIP1, HIPK3, HK3, HLA-C, HLX, HMG20A, HMGXB3, HMOX2, HNRNPA0, HNRNPAB, HNRNPF, HNRNPR, HNRNPUL2, HOMER3, HRH2, HS1BP3, HSBP1, HSD17B11, HSDL2, HSF2, HSPA1A, HSPA6, HTATIP2, HYCC2, ICAM3, ICE1, IDH3B, IDI1, IDS, IFFO2, IFITM2, IFNAR1, IFNGR1, IFNGR2, IFRD1, IFT38, IFT56, IGF1R, IGSF6, IKBKE, IKZF3, IL10RB, IL13RA1, IL16, IL17RA, IL18RAP, IL1B, IL1R1, IL1RAP, IL1RN, IL21R, IL32, IL6R, IMMT, IMP3, IMP4, IMPDH1, INCENP, INKA2, INPP5A, INTS14, INTS3, INTS6, IPMK, IPO4, IPO9, IQSEC1, IRAG1, IRAG2, IRAK3, IRAK4, IRF2BP1, ITGAM, ITGAX, ITK, ITM2B, ITPRID2, ITPRIP, IVD, JAML, JKAMP, JMJD1C, JMY, JPT1, JTB, JUNB, KAT14, KATNBL1, KAZN, KBTBD2, KBTBD7, KCMF1, KCNB1, KCNE3, KCNJ15, KCNJ2, KDM2B, KDM6B, KHSRP, KIAA0040, KIAA0232, KIAA0319L, KIAA0513, KIAA0825, KIF13A, KIF22, KIF3A, KIF5C, KLF6, KLF7, KLHL2, KLHL20, KLHL21, KNOP1, KREMEN1, KRI1, L3MBTL2, LAMP2, LAMTOR1, LAMTOR3, LAMTOR4, LAS1L, LAT2, LBH, LCK, LDHB, LEPROT, LETM1, LGSN, LILRA2, LILRA5, LILRA6, LILRB2, LILRB3, LIMK2, LIN7A, LIPN, LITAF, LMBRD1, LMNB2, LMTK1, LONP1, LPAR2, LPCAT2, LPGAT1, LPIN1, LRG1, LRP10, LRRC25, LRRC4, LRRC45, LRRC47, LRRC57, LRRC70, LRRC8C, LRRFIP2, LRRK2, LRRN1, LSG1, LSM11, LSP1, LST1, LTB4R, LUC7L2, LUZP1, LYN, LYRM1, MACROH2A1, MADD, MAK, MAK16, MANSC1, MAP2K4, MAP2K6, MAP3K2, MAP3K3, MAP3K5, MAP4K4, MAPK1, MAPK14, MBD3, MBIP, MBOAT1, MBOAT2, MBOAT7, MBP, MCCC2, MCEMP1, MCL1, MCM3, MCM3AP, MCM6, MCTP1, MCTP2, MCU, MDC1, MED24, MEFV, MEGF9, MESD, METTL13, METTL16, METTL9, MGAM, MIER1, MIF, MIMS1, MINDY1, MKNK1, MMAA, MMADHC, MME, MMP25, MNDA, MOAP1, MORC2, MORC4, MOSPD2, MPHOSPH10, MPP7, MPPE1, MPZL1, MPZL3, MRPL39, MRPL9, MRPS16, MRPS27, MRPS34, MS4A6A, MSH2, MSL1, MSL3, MSRA, MSRB1, MSRB2, MTA2, MTHFD1, MTHFS, MTMR10, MTMR3, MTMR6, MTOR, MTPAP, MTR, MTX1, MVD, MXD1, MXD3, MYCBP, MYL12A, MYL12B, MYL6, MYLK3, MYO1F, NAA35, NABP1, NADK, NAMPT, NARS2, NAT10, NATD1, NAXD, NBEAL2, NCALD, NCAPD3, NCBP2, NCF2, NCF4, NCOA1, NDEL1, NDUFB3, NDUFS6, NDUFV3, NEK6, NEK7, NELFB, NET1, NF2, NFAM1, NFATC2IP, NFE2, NFE2L2, NFIL3, NFKBIA, NFKBIZ, NHP2, NHSL2, NIBAN1, NINJ1, NIPAL3, NLRC3, NLRP12, NME8, NMT2, NOC2L, NOCT, NOG, NOL10, NOL11, NOL9, NOLC1, NOM1, NOP10, NOP14, NOP2, NOP53, NOP56, NPL, NPTN, NQO2, NR2C2AP, NR3C1, NRBF2, NSFL1C, NSUN2, NT5C2, NTNG2, NUCLEOLIN, NUMB, NUP155, NUP160, NUP188, NUP214, NUP43, NUP58, NUP62, NXT2, OAZ2, OCIAD2, ODF2, OGFOD1, OGFRL1, ORAI2, OSBPL2, OSBPL3, OSBPL8, OSBPL9, OSCAR, OSER1, OSGIN1, OSGIN2, OSM, OSTF1, OSTM1, P2RX1, P2RY13, P4HA2, PACSIN2, PADI2, PADI4, PAK1, PAPLN, PAQR8, PARP1, PARP8, PARVG, PAXIP1, PBX2, PCMT1, PCNT, PCNX1, PCTP, PDCD11, PDCD2L, PDCD7, PDCL3, PDE12, PDE6B, PDF, PDK3, PDLIM7, PEBP1, PELI1, PELI2, PES1, PEX26, PFKFB3, PFKFB4, PFKL, PFKP, PGS1, PHC2, PHF12, PHF21A, PHKA2, PHRF1, PHTF1, PIAS1, PICALM, PIGB, PIK3R5, PIM3, PIP4K2B, PIP4P2, PITPNB, PJA1, PJA2, PKNOX1, PLAUR, PLB1, PLCG1, PLCG2, PLEKHF1, PLEKHG3, PLEKHG6, PLEKHO2, PLIN3, PLIN4, PLIN5, PLP2, PLPP1, PLPPR2, PLXDC2, PLXNC1, POFUT4, POGLUT3, POLD1, POLE, POLH, POLR1A, POLR1B, POLR1E, POLR3A, POLR3D, POLRMT, PPAN, PPAT, PPIH, PPM1F, PPM1G, PPP1R12B, PPP1R15A, PPP1R16B, PPP1R3B, PPP1R3D, PPP2R3C, PPP2R5A, PPP4R1, PPP5C, PRDM5, PRELID1, PREX1, PRKCD, PRKCH, PRKCQ, PRMT6, PRMT7, PROK2, PRPF19, PRPF31, PRPF6, PRPS1, PSENEN, PSMC5, PSMD3, PSTPIP1, PTAFR, PTBP1, PTBP3, PTEN, PTGS2, PTP4A1, PTPRE, PTTG1IP, PUS1, PWP1, PXK, PXN, PYGL, PYGM, QKI, QPCT, QTGAL, QTMAN, RAB10, RAB11FIP1, RAB27A, RAB31, RAB32, RAB33B, RAB3D, RAB5IF, RAB8B, RAD51D, RAF1, RALB, RALGAPA2, RANGRF, RAP2C, RARA, RASA3, RASGRP4, RASSF2, RBBP4, RBBP7, RBM23, RBM28, RBM47, RBMS1, RBP7, RBPJ, RC3H1, RCBTB2, RCC2, RCOR1, REL, RELL1, REPS2, REXO4, RFX2, RFXANK, RGL2, RGL4, RGS14, RGS18, RGS19, RGS2, RHNO1, RHOG, RHOT1, RIN3, RIOK1, RIPOR2, RIT1, RMDN3, RNASEH1, RNF111, RNF115, RNF126, RNF13, RNF130, RNF135, RNF141, RNF144B, RNF146, RNF149, RNF169, RNF19B, RNF24, RNFT1, RNMT, ROPN1L, RP2, RPA1, RPF2, RPP30, RPP38, RPS16, RPS6KA1, RRAGD, RRM2B, RRN3, RRP12, RRP1B, RRP36, RRP9, RRS1, RSL1D1, RTF2, RTN3, RUBCNL, RUVBL1, RUVBL2, RXRA, S100A11, S100A12, S100A4, S100A6, S100A8, S100A9, S100P, SAE1, SAMD8, SAMM50, SAMSN1, SAMTOR, SBF2, SBNO2, SCN9A, SDAD1, SDCBP, SDF2, SDHA, SDHAF3, SEC14L1, SEC22B, SEC23IP, SEH1L, SELENOK, SELENOT, SELL, SELPLG, SEMA4A, SEPHS1, SERBP1, SERP1, SERPINA1, SERPINB1, SF3A3, SFI1, SFT2D1, SFXN1, SFXN5, SH3BP2, SH3BP5L, SH3GLB1, SHOC2, SHQ1, SIGLEC9, SINHCAF, SIPA1L2, SIRPA, SIRPB1, SIRPB2, SIT1, SKAP2, SLA, SLC11A1, SLC12A6, SLC12A9, SLC15A3, SLC15A4, SLC16A3, SLC16A5, SLC19A1, SLC22A15, SLC22A4, SLC24A4, SLC25A44, SLC26A8, SLC2A3, SLC35A5, SLC36A1, SLC37A3, SLC40A1, SLC45A4, SLC49A4, SLC6A6, SLC71A1, SLC7A1, SLC8A1, SLC9A8, SLC9D1, SLCO3A1, SLCO4C1, SLPI, SMARCA4, SMC1A, SNAP23, SNRNP200, SNRPA1, SNU13, SNX10, SNX11, SNX13, SNX27, SOCS3, SOD2, SORL1, SOS2, SP1, SP3, SP4, SPI1, SPIDR, SPN, SPOCK2, SPOPL, SPOUT1, SPTBN1, SQOR, SRGN, SRPK1, SRRT, SSBP4, SSH2, SSRP1, ST3GAL2, ST3GAL4, ST6GALNAC2, ST7L, ST8SIA4, STAM2, STARD3NL, STARD5, STAT5B, STAU2, STEAP4, STK17B, STK3, STK38L, STX10, STX11, STX3, STX7, STXBP2, STXBP3, STXBP5, SULT1B1, SUPT4H1, SUPT5H, SUPV3L1, SURF2, SURF6, SUSD6, SUV39H1, SVIL, SYNRG, TAB2, TACO1, TAF15, TAF1C, TAF3, TAF5L, TAGLN2, TALDO1, TANGO6, TAS2R40, TATDN2, TBC1D1, TBC1D14, TBP, TCAIM, TCIRG1, TCN1, TCOF1, TDP1, TECPR2, TENT4A, TERF1, TESPA1, TET2, TFE3, TFEB, TGFA, TGFBR1, TGFBR2, TGM3, TGS1, THEMIS, THEMIS2, THOC5, THOP1, THUMPD1, TIMELESS, TK2, TKT, TLE3, TLE4, TLR1, TLR2, TLR4, TLR5, TLR6, TLR8, TM6SF1, TMBIM1, TMBIM4, TMCC1, TMCC3, TMEM120A, TMEM154, TMEM165, TMEM167B, TMEM170B, TMEM234, TMEM260, TMEM43, TMEM59, TMEM65, TMEM71, TMEM91, TMLHE, TMX4, TNFAIP6, TNFRSF10A, TNFRSF10C, TNFRSF1A, TNFSF13B, TNFSF14, TNIK, TOM1, TOMM40, TOR1AIP1, TP53I11, TP53INP1, TPD52L2, TRAP1, TRAPPC14, TREM1, TREML2, TRIB1, TRIM25, TRIM32, TRIM35, TRIM39, TRIM44, TRIQK, TRMT2A, TSC22D3, TSEN34, TSFM, TSLIG3A, TSN, TSPAN2, TSPO, TSR1, TSR2, TSTD2, TTC27, TUBA1A, TUFM, TWNK, TXLNA, TXN, TYROBP, U2AF2, UBA3, UBAP1, UBE2D1, UBE2D3, UBE2R2, UBE2W, UBE3C, UBL3, UBN1, UBP1, UBR7, UBXN2B, UCKL1, UIMC1, UMPS, UNC119, UNC5A, UNG, UPP1, UPRT, URB1, URB2, URGCP, USB1, USP20, USP3, USP32, USP4, USP5, USP6, UTP14A, UTP15, UXS1, VAMP3, VAPA, VARS1, VASP, VAV3, VMP1, VNN2, VSIR, WDCP, WDFY2, WDFY3, WDR3, WDR43, WDR46, WDR82, WSB1, WWC3, XKR8, XPO5, XPO6, XRCC6, YARS1, YIPF1, YPEL5, ZAP70, ZBED11, ZBTB34, ZC3H4, ZCCHC3, ZDHHC17, ZDHHC18, ZFAND6, ZFP36, ZFP64, ZFYVE16, ZMYM3, ZNF134, ZNF225, ZNF230, ZNF234, ZNF263, ZNF281, ZNF3, ZNF304, ZNF343, ZNF37A, ZNF396, ZNF426, ZNF428, ZNF438, ZNF45, ZNF467, ZNF48, ZNF487, ZNF516, ZNF551, ZNF557, ZNF585B, ZNF586, ZNF598, ZNF664, ZNF689, ZNF749, ZNF766, ZNHIT6, ZPR1, ZSCAN29, ZSWIM6, ZYX
Column: 41390_2020_1347_MOESM2_ESM.txt--gene_symbol
Caption: Differential gene expression analysis had identified **1**  Supplementary Table S1

Paper: PMC8249238
